Paper: PMC4172207
Source: Rummagene, which extracts columns of genes from supplementary tables. Genes are given as human symbols even where the study used another organism, and not in the table's order.

Column: bi500966b_si_002.xlsx-positive-strand-Unnamed_0
Caption: bi500966b_si_002.xlsx
Genes (119): ATP13A3, BBS7, PCGF5, SRSF6, SESN3, ACTG1, ATP1B2, UCHL1, AHDC1, NDUFB2, SNRK, SHC1, TBC1D9B, SORT1, RP1, DPYSL2, PDE6B, ZDHHC21, HNRNPH2, DYNLL2, GDI1, LPGAT1, GPHN, MAPK8, HNRNPU, CLTC, ELOC, CNNM2, LDLRAP1, LNPK, LARP4B, PNKD, EPM2AIP1, TBC1D4, MAP2, AKAP11, TP53INP1, XYLT1, DPYSL3, TRPS1, TMTC3, MBNL2, KRAS, CRB1, TENM4, BAZ2A, SLC38A1, HIPK3, PLCXD2, PDE6G, LNPEP, EGLN1, KAT6B, EIF4G2, SYT1, CDH2, CD47, AFF1, TLCD3B, DNAL1, RNMT, GNB1, FSD1L, ARMCX3, PCNP, ATP1A3, TUT4, GPR155, ROM1, PHC2, AGO2, AKAP9, SLC25A22, SMAD5, SART3, SSR1, FAM169A, CACNB2, AHR, CASZ1, OSBP2, FNTA, ZFR, BMPR2, SBNO1, PIK3C2A, SAG, NLK, HCN1, INPP5F, PRICKLE2, MAN2A1, RGS9BP, OLA1, TJP2, CAMTA2, ZNF276, PBRM1, ATP5MC3, FARSA, BTBD3, GALNT10, CNTNAP2, CRLF3, GPI, PPM1G, ANP32E, SLC44A1, CDS2, CHD7, CEP350, BZW1, CACNA1F, KBTBD3, HS3ST3B1, GNAT2, HECA, TNRC6B, SLC35B1

Column: bi500966b_si_002.xlsx-negative-strand-Unnamed_0
Caption: bi500966b_si_002.xlsx
Genes (126): BCR, TMEM108, ZNF638, KIF1B, EDEM3, SMARCA5, MAST1, MRPS10, CLOCK, IMPG2, HIPK2, RDH10, SLC25A36, PLEKHF2, CMTM4, FGD4, DDX5, ZFP36L2, CAMSAP1, LMO4, VLDLR, USP8, ANK2, ETNK1, ZBTB20, HSPA8, STK35, TNPO1, ARMC1, SEC62, IMPG1, FAM168B, ZNF292, NRL, GNB3, RBP3, UBAP2, PDE6A, PDZD8, TMEM170B, AFF4, PPIL4, LRIT2, IDS, UBXN7, KIRREL3, JAG1, GNA13, RAB1A, MBD2, GALNT4, ADNP, CADM1, DDX17, USP2, ARRDC3, ABCA1, PPP3R1, CELF2, PDK3, CNGA1, NT5E, PRCD, PJA2, GRSF1, PDC, CLASP2, RHO, GNAT1, POU2F1, TMEM62, PARP16, PDZD2, PCMTD2, BTBD7, SPIN1, PRPH2, CEP290, L1CAM, AHI1, UNC119, NF1, RNF11, DYRK2, YOD1, HSP90AA1, CAMTA1, TXNDC11, TPD52, ELOVL4, MAP1B, SLC22A5, MAP3K1, SLC4A7, LRRC58, KCNV2, TRIP11, ALPL, HIPK1, RAB33B, VAMP2, DCBLD2, DSCAML1, LRIT3, ARR3, GOT2, GAPDH, SYPL1, AGPAT3, HNRNPF, WASF3, PPP2CA, ADNP2, XIAP, PNRC1, NFE2L1, SH3GL2, ZKSCAN1, TET2, JARID2, PCM1, GADD45B, FBXL5, TRIB2, PTGDS, RO60

Column: bi500966b_si_002.xlsx-High_Confidence_Sites-Unnamed_0
Caption: bi500966b_si_002.xlsx
Genes (248): PDK3, CASZ1, TRIP11, ZNF638, PPP3R1, LRRC58, MRPS10, PIK3C2A, AFF4, DPYSL3, SLC44A1, KCNV2, TET2, TPD52, ADNP2, CACNB2, TLCD3B, PDE6A, SRSF6, AFF1, ELOVL4, MAP3K1, TENM4, KRAS, LPGAT1, NLK, SYPL1, BBS7, ATP5MC3, BTBD3, FAM168B, LMO4, XYLT1, RAB1A, KBTBD3, SLC4A7, HNRNPF, TMEM108, HNRNPU, UBXN7, SART3, KIF1B, JAG1, CHD7, LRIT2, IMPG1, GAPDH, GNAT2, PDE6B, CNTNAP2, OLA1, PDC, PRICKLE2, TNPO1, DNAL1, ACTG1, HIPK3, FARSA, PBRM1, PDZD2, ANP32E, KIRREL3, TRPS1, PNKD, RNMT, ETNK1, PCGF5, MBNL2, GRSF1, SLC25A22, TBC1D4, ADNP, ANK2, WASF3, AKAP11, HSPA8, SESN3, PJA2, BZW1, CEP350, GADD45B, RO60, CMTM4, IMPG2, L1CAM, EIF4G2, PPIL4, NFE2L1, TXNDC11, HCN1, GNA13, RHO, DYRK2, CLTC, GPHN, FNTA, AHDC1, PPP2CA, TRIB2, MAN2A1, TMTC3, PARP16, TNRC6B, DSCAML1, VLDLR, PTGDS, HIPK1, CAMTA1, GALNT4, TP53INP1, HIPK2, FAM169A, MARCHF6, SLC25A36, HECA, IDS, SMAD5, PHC2, MAPK8, ZNF292, BTBD7, UCHL1, EGLN1, ZFR, LNPEP, TMEM170B, CELF2, GPI, BCR, GPR155, SEC62, PRPH2, NDUFB2, SBNO1, VAMP2, ROM1, CRB1, AGPAT3, CLASP2, USP2, UNC119, LDLRAP1, ATP1A3, OSBP2, RBP3, HS3ST3B1, ZNF276, AGO2, SLC38A1, SSR1, CRLF3, TUT4, UBAP2, CEP290, ARR3, GNAT1, CADM1, TJP2, ZDHHC21, ATP1B2, MBD2, SAG, CLOCK, CAMSAP1, CNNM2, SYT1, GOT2, SPIN1, HNRNPH2, TBC1D9B, SLC35B1, ZKSCAN1, MAST1, LARP4B, FBXL5, XIAP, ATP13A3, EDEM3, CNGA1, CACNA1F, SEPTIN11, DYNLL2, KAT6B, BMPR2, RDH10, PLCXD2, GNB1, MAP1B, PLEKHF2, LRIT3, SMARCA5, SHC1, PCM1, PDZD8, CD47, ALPL, SH3GL2, POU2F1, BAZ2A, RAB33B, GDI1, PCMTD2, YOD1, STK35, NRL, CDH2, ELOC, LNPK, HSP90AA1, MAP2, EPM2AIP1, NF1, TMEM62, PCNP, AKAP9, SNRK, FGD4, PPM1G, SLC22A5, ZFP36L2, GALNT10, RGS9BP, AHI1, DPYSL2, USP8, ABCA1, INPP5F, SORT1, ARMCX3, RNF11, PDE6G, DDX17, DCBLD2, JARID2, RP1, ARRDC3, ARMC1, CDS2, FSD1L, CAMTA2, AHR, NT5E, ZBTB20, PNRC1, PRCD, DDX5, EMB, GNB3
